Paper: PMC7810528
Gene lists read by software from the paper's tables and supplementary files (Rummagene). Names were converted to human gene symbols, whatever the organism studied; row order is not kept.

Column: ECAM2021-2541316.nxml--Gene_name
Caption: (Figure 3). Protein class of key targets in the DisGeNET database is shown in **Table 1**  Target information and type attribution of catalpol in the treatment of strokeACEPLAUBACE1F2RENMMP9VDRNR3C2PPARGTGFB2PGFMAPK1MAPK14ACADMMAPKAPK2CBSALBABOSOD2IGF1KDRNOS2REG1AJAK2MAP2K1HSD11B1APRT
Genes (27): ABO, ACADM, ACE, ALB, APRT, BACE1, CBS, F2, HSD11B1, IGF1, JAK2, KDR, MAP2K1, MAPK1, MAPK14, MAPKAPK2, MMP9, NOS2, NR3C2, PGF, PLAU, PPARG, REG1A, REN, SOD2, TGFB2, VDR
